Paper: PMC5768407
Gene lists read by software from the paper's tables and supplementary files (Rummagene). Names were converted to human gene symbols, whatever the organism studied; row order is not kept.

Column: oncotarget-08-114328-s003.csv--Gene_Symbol
Caption: using Affymetrix GeneChip Human Gene 1.0 ST arrays identified 2535 DEGs after FAH silencing (**Supplementary Table 2**)
Genes (2240): CDK2AP1, BNIP3L, ITM2B, VEGFC, POLR1D, MAGEB18, SLC37A4, NDRG1, SLC18A1, HIF1A, COX5A, CSRNP2, ZNF473, COA1, SOX11, MYO19, KIRREL1, GARRE1, RASSF8, AZGP1, LAPTM4B, TTF1, PYGB, FOXR2, F2RL2, LARP4, ZNF837, SMPD1, FKBP1A, TCEAL2, OR1D2, FNBP1, EEF2KMT, KRTCAP2, RPL28, CEP350, NUFIP2, OBP2B, CXCL8, NMB, GZMH, TMEM87A, PTPN12, ANAPC10, UCN3, ARIH1, GBF1, SMC2, PRIM2, RAB13, BBLN, NIBAN1, SLC25A4, GCC2, PIGS, CNKSR2, NUP54, KDSR, ZNF613, ABCA6, ADRA2A, APIP, IL36B, UBAP2L, MCUB, IPO11, NIPAL3, IREB2, PHF12, YARS1, MAP2, ITGA8, FHIP1A, MLF2, CYB5R4, ZNF215, RNF113B, LITAF, RABGEF1, IFITM3, F2RL1, CRISPLD1, NNT, FLNA, IQCJ-SCHIP1, UBE2Z, MKI67, KIF23, UBR1, PLD1, MRPL9, EXO1, SPTBN1, APEH, USP53, TSPAN13, MYO1C, ADCK2, ALKBH8, TXNDC12, DDX3X, FREM2, CDK2, ZNF765, GOLT1B, ANXA6, TBCA, ATP6V1C1, FABP7, OAT, NMD3, TARS1, DDHD2, FBXL5, CASP7, PNMA3, POFUT3, VCF2, CDK4, SNRPD2, MGST2, NIT1, GAGE12D, TEX36, NEDD9, NAA50, TJAP1, RPE, TUBE1, MYL10, C9orf72, SLC12A2, WDCP, FAIM2, PPP1CA, TCEAL9, SERF1A, ULBP3, KRABD5, PFDN1, SPMIP6, ATP5PD, TIMM23B, GOT1, KLHL13, MYPOP, RABGGTB, NT5E, RWDD4, SERP2, CHURC1, ZNF587, HAPLN1, POLR2L, COMMD2, GRM8, FLNB, FAM162A, YPEL3, IGF1R, PORCN, SET, RFC4, PI4K2A, DOCK7, HAUS1, ANKRD36B, EIF4B, ZNF154, ECE1, NOSIP, HIGD1B, CLMN, PIR, ACOT7, SNRPD1, NDUFB6, PDZD2, TTLL7, YIPF4, RHOA, BUB1, NT5C2, OLIG3, ARID2, SOX4, SYNJ2, ZNF462, DEFB129, PXN, TENT5A, KCNT2, USP39, CERS6, FIRRM, USP48, SHCBP1, CTSE, GPSM3, CSNK2A2, MAGT1, ANXA4, ACYP2, MCM10, MOSMO, TDRKH, TMEM61, ENPP2, MED20, FRAT1, IGSF6, PPME1, LBR, TM4SF1, LPCAT2, LSM5, PHF19, FST, POTEM, ITGA2, ZBTB11, GPT2, ACTB, CAPRIN2, HECTD1, PIK3R1, OR6B2, SETBP1, SCD, PRSS23, PDCL, SERAC1, GNG2, KRT80, CHD7, TMEM109, CIT, ZNF544, COPE, TMEM229A, ACTR5, MACO1, CEP78, RRM1, TTL, SSX2IP, TOPBP1, MT1X, RARRES2, NMI, KIF21B, RNPEP, YRDC, NEIL3, CDCA7L, GON4L, ADIPOR1, SNRPF, GJA5, NCAPG, NDUFA1, WDR82, MAP1B, HOXB2, CP, PFDN6, ARHGAP29, RAP2A, ATP5MK, SNX24, GALNT7, EYS, P4HB, NUP58, EOLA2, GPRC5A, CLEC12A, NPDC1, DCXR, GPN1, CEACAM20, RAB37, APOBEC3D, MOCOS, MDM2, SIMC1, MET, LDLRAD3, PRAMEF2, MYBL2, H2AP, ADGRV1, KIAA1549L, MPV17, LSM2, COX6C, NENF, CRLF3, SCAI, MEX3D, TRIM2, ELMOD1, CEP70, METTL23, CDK1, SETD5, SSR4, ERCC1, CIRSR, PPDPF, MCM3, MAGEA1, TRIB2, LY96, DCP1A, ABR, UQCC2, MYCT1, STK10, KASH5, HSP90AB1, SPATA13, JARID2, CER1, STRBP, MAPK14, TGFB1I1, TIMELESS, LMO4, PRPF38A, CPLANE2, TRIB3, THRB, IPO5, NAA38, BCAS1, MRPL18, VMA12, ADRA2C, SMAGP, ZWILCH, CHUK, GDNF, GADD45A, CTRB1, SLC43A3, CAPZA1, UBA3, RAB3IP, COA8, LIN28B, ACBD5, CTH, NXPE3, CSAG1, CHST4, JAGN1, WDFY1, NFKB1, NAV1, PYCR3, PTGS2, FASTKD4, HLA-G, SDHAF3, SLC4A1AP, UCN2, ANXA5, ATG2B, RGPD5, UQCRQ, INTS5, PRNP, APAF1, RTL8A, ZNF483, SMURF2, NUP188, TENT5C, UVRAG, FAM169A, TMPRSS11F, COMT, MAZ, TMEM229B, SFXN3, DCLRE1C, TBC1D19, CENPO, TMEM256, STRN4, PIERCE1, C1GALT1C1, RFC2, SPPL2A, TOMM22, OCRL, EPCIP, ANLN, RPP14, ERCC6L2, SPC24, CDC37L1, SASH1, PRDM4, VPS53, SNX30, SLC1A5, FAM78B, PXDN, SH2B3, TMEM255A, CLK4, EXOSC2, POLR2J3, ADAMTS12, CKAP5, CLINT1, DCLK2, SWAP70, H2BC12, ACTG1, ARL15, CEP85L, SOCS1, RUVBL2, RPS14, TSLIG3B, MYO1E, H3-5, RTL8C, LSM7, TATDN1, NUF2, PPIAL4A, MMP8, ALDH1L2, HIGD1A, RPS26, GTSF1, SLC39A8, HOXC10, MYH9, GTF3C4, SGO1, EEF1D, TERF1, MTBP, STT3A, DNALI1, LDLR, ACAT2, SEMA3D, MAGOH, CDC40, ZNF594, MOK, RPL39, RPL41, HOXA4, NOAZFP, FAM219B, GSTCD, IGF2BP1, HLA-DRA, ROBO2, RANBP3L, ANKRD54, TRIOBP, NCAPG2, ZNF35, MGP, AGPAT4, LSR, CD200, DUSP6, FDFT1, FSAF1, AFF4, MCM2, TPX2, CD1E, BLTP3A, ANPEP, IGFBP5, TIMM22, WDHD1, NUDT5, KCNJ3, IARS1, COQ10A, KHDRBS1, RPS12, RAE1, CD22, RAB7A, IQGAP1, MCM8, PFDN5, TFAP4, TNFRSF12A, OSTF1, STIP1, TNC, EBNA1BP2, PPFIBP1, RAF1, IRAK2, SMCHD1, DDX39B, PNPLA3, TMEM135, TMEM100, BRK1, C1orf53, CCDC14, NAPEPLD, RPS15, KCNN4, SLC41A2, MYL7, TRIP13, CYB5B, KIF1B, KIF5C, IL1R1, H2BC14, WDR74, CCDC82, TAF5, EMILIN1, TLCD4, TLR6, ROCK2, BMPR1B, ZDHHC3, GNE, MED1, SEMA3C, SDCBP, TMCO2, POLA2, LRRC17, SLC16A4, TKFC, L1CAM, CD99, CERT1, PDCD1LG2, BCL2L13, SEL1L3, ZNF266, ATP11A, KANSL3, DLGAP5, CYP4A22, LCE2C, PRMT5, MTHFD2, SLC7A5, CST7, RPAIN, FAM86B2, NOP2, LHFPL6, MLLT6, TOE1, COPZ2, MYC, PYCR1, NT5C3B, COMMD7, LMNA, LRRC37A, DNMT1, MRPL33, CXADR, EFTUD2, PRKDC, NFIA, IL20, NETO2, RPL27, TMSB4X, USP38, RPL18, CLDN1, SURF4, RNF44, PRDX1, MGME1, FABP5, ZNF479, DNM3, HDAC8, DCAF11, TBC1D1, HUWE1, RAB6C, ATOX1, HMBS, NDUFA13, ARHGAP31, ESD, FAM3C, CDKN2C, SPTAN1, ITGA6, QNG1, TRMT10C, TMA7, KIF2C, SFMBT2, SART3, SEPSECS, WDR17, PSMD11, FKBP9, TOX2, NHLRC2, CTC1, FAM91A1, POPDC3, ZNF235, CLCN2, VEZF1, UBN1, RPS29, HYDIN, CENPI, GNG11, PLCD4, ZNF439, NFRKB, COMMD6, SUPT6H, BGN, SHLD2, CEMIP2, KIAA1143, APOC1, BPIFB3, XYLT1, PPM1G, RNF157, INPP5B, ABI3BP, EZR, SERPINA3, C2CD3, TIMM23, RBP2, USP50, DSG1, LDB2, BSX, EPHX3, STRADB, SLC71A2, PDK1, IGF2BP2, RPF2, ATG13, ACTN4, NRDC, H2AC14, RTN4RL1, TPM3, ESYT1, ADAM20, TXNL4A, KGD4, PTS, PCID2, AJAP1, PLAT, CTSV, C5orf15, GRPEL2, LRRFIP1, METAP1, KCNS3, INO80, PSMD13, ZCCHC4, ZMYND11, HERC5, RNF168, SNX2, SGO2, UIMC1, SPART, SQSTM1, PPP1CB, NSL1, PUM2, DESI1, ARFGAP3, TXNRD1, SIGMAR1, TAB3, POC1B, IKZF4, ETFRF1, ASPG, ILK, NRM, APEX1, ZNF224, PIP5K1A, CHPF, GLYR1, TRAP1, RCAN1, EXOSC1, PSMA4, MAF, PPIF, TRAF6, RTTN, UBC, GCN1, MSMO1, UBR7, DLX2, UBE2D1, CTTNBP2NL, CLEC2B, DAB1, ZNF503, UQCR10, IL24, HIBADH, FTSJ3, AP3M1, ZNF555, NUP205, DEXI, KDELR3, DENND6A, HECW1, RPL10, TMEM120B, DDX41, HIRA, PODNL1, CHAC1, ACSF2, ENOSF1, CDH13, ERMP1, FNBP1L, MCM6, HPCA, NSMF, ILF2, CCDC142, LPAR1, RPS4Y1, NFE2L3, SFT2D2, SUGP2, OR2V2, NEO1, GABRG2, DSG2, CCDC144A, GLUD1, TES, ZC4H2, CEP55, BCL6, ITGB3, MCAM, AFAP1L2, AHCYL1, CKB, PTBP3, PSPH, STK24, SP140L, CACYBP, POMP, SORBS2, KRT81, ZFP36L1, GNA11, ALDH1A3, H4C4, HYPK, FAH, RLIM, FARS2, SLC10A2, XPOT, FMNL3, PCDH7, TNPO3, TCF12, SPA17, TXNDC15, CHST6, ABHD6, ATP5MF, CNBP, TINAGL1, EGFR, MROH6, SSX2, SLC49A4, SP1, COX6B1, DRC9, DAAM2, RDH11, CCNC, USP28, FANCD2, ZNF93, ABHD17A, MAT2A, WDR73, ZNF512, ISCA1, HK2, SLC35F2, SNAPC3, USP29, ARHGEF6, OR51B5, NUP43, IDH3A, CRACR2A, SPRTN, TIMP3, TFDP1, NDUFB4, CXorf65, MT1G, GEMIN5, CGA, KCNB1, WAS, ERO1B, TAS2R31, TULP3, ATP10B, MARVELD1, SLFN11, MOB1A, HLA-E, LYPLAL1, GALNT13, EDEM2, OR10D3, UBR4, PTMA, AP3S2, VCPKMT, PDGFA, CAPN2, ACP5, SESN2, CFAP68, PPP6C, ATP5MJ, KIF14, AP2S1, TCEAL1, DAGLA, TNIK, KCNE2, GFPT1, SPACA9, IGF2BP3, ITSN2, ADD3, TBC1D8, PIGA, PLK1, HLA-DPB1, ADNP2, ART3, MT-ND2, FAM114A1, POLE, WSB1, IFITM1, PROK2, ANKRD50, CDCA2, S100A12, TCEAL3, RALGAPB, NOP58, TSPAN32, PPP1R15B, TMEM258, HACL1, BAZ1B, BARX2, EIF3C, PSG11, UCP2, HSPA9, CBS, RASA2, PXDC1, PTPN14, CST11, MDM4, LOXL4, ZNF75A, NEDD4L, PSMB4, SLC38A12, MYBPC2, TBX15, KNTC1, TNKS2, OR5B2, SUPV3L1, CHRNA7, SNX5, BRINP3, NARS2, TPRG1, ZNF268, EXOSC8, SLC25A19, GCLM, POLR2B, PARP4, EIF5AL1, PLA2G10, LPIN2, NKIRAS2, STARD4, MBNL2, OSBPL8, SPATA31G1, DUSP10, GPR37, MIF, FCHSD2, EIF3I, PGM2L1, ESCO2, HAL, PCYT1A, ALDH18A1, DOCK11, IL37, CCT5, NSUN4, FAM89A, MMS22L, COX7C, TLNRD1, POLR2F, GLI3, PUM1, TUBB4B, LAMTOR4, AIDA, VEGFA, SLC25A32, ADGRG6, NIPSNAP2, GTF3C6, TUBD1, WBP1L, ZNF230, COL12A1, ARHGEF2, CLDND1, AHNAK2, ATXN7L1, BMAL2, ZNF510, PSMD8, MSANTD2, ELOVL2, ACSS2, PRDX3, YBEY, USE1, BOC, CCT3, MT1A, RELL1, OGDH, MAMLD1, PARN, PDE4DIP, CHD4, SF3B3, ACVR1, KIF20A, MARVELD3, WDR19, SLC20A1, RPS9, ZNRD2, CORO2A, A2M, CST1, CMTM8, SLC31A1, PRC1, GDAP1, MORC4, DIP2B, TCEAL4, GCM2, SEC61G, SNAPC1, RHPN2, KDM7A, DUSP11, WDR76, RTL8B, C2orf76, HINT3, MED27, FIP1L1, FBXO3, ABCB6, RRP1B, ZRANB3, CDC6, CNN2, KCNG1, MED29, HLA-DOA, XPO5, TWIST1, CBX8, CHM, GLCE, CSTB, TMPRSS15, CTSL, SCRN1, CMC1, MARCHF9, SRSF2, CCNA2, EHD4, INPP5F, CCDC146, NCAPH, COQ9, DMAC2, ADAM9, ANKRD28, PPM1D, HOXB6, SAR1B, CD109, CDC42BPA, GRK2, FAM135B, GAL, PGAM1, CDC42BPG, ISY1, CA8, ZNF101, PARP3, GNAI2, RUNX1T1, TAF2, MCM7, PCK1, RPS6KA5, MRPS18C, SEC61A2, ACD, SEPTIN14, WARS1, MTCH2, PCSK1, SLC14A1, KRTAP24-1, HMGN3, MMP10, TRMT5, UQCRFS1, PNRC2, RAB9A, MAOB, TENM1, UST, COX7B, ATP2B4, ZIK1, IRS4, GNAQ, ST6GALNAC3, SYNJ2BP, CARS1, CDON, FKBP7, GPR180, ROMO1, GART, SSRP1, DHFR, CD177, CDC45, ANAPC13, ADCY10, PLEKHA5, MFAP2, USP11, RPS6KA3, ZNF284, SFMBT1, DNAJB14, NOP10, TNFRSF21, NLK, KLHDC10, BRWD3, ATP5MGL, SNAI2, ASB12, NF2, TYW1B, EXOC5, WNT10B, UBALD1, ATP6V0A2, LCN8, TOMM7, ADARB1, CRIM1, CDK5, SLC5A3, HDDC2, BRI3, AP3M2, POLR2I, TAOK3, PVR, SAE1, MCM4, CYP2U1, RHOQ, NIBAN2, CIMIP2A, KPNA2, TPRKB, BEX3, APOBEC3B, MCRS1, DCAKD, IRS1, PFKFB4, MDH1, CLASP1, LAMTOR1, HSD17B11, RNF19B, PCGF2, FAM222A, OSBPL3, CEP170, STRIP2, RAB38, ID4, GSDMA, KCMF1, TMEM138, MED14, SNCG, USP1, PIGY, FKBPL, SRSF4, ASNS, RPS2, RXRG, TANGO6, RPL36A, IFI35, SELENOT, MBD6, ZNF737, CDK6, FUNDC2, BCO2, PCSK4, WEE1, TMEM64, RPL22, CBL, RUNDC3A, NRGN, GBP2, HSP90AA1, CCL8, NDUFB2, SLITRK5, TMEM170A, SIAE, PHB2, ACER3, CYFIP2, LAMB1, VWA5A, ELOVL6, TRAIP, OR5L1, TFB1M, OR8D2, NDUFS8, DTYMK, AHDC1, IBTK, AHCYL2, TOMM20L, ZNF20, ISOC1, PRKAB2, PON2, NCOR2, AMMECR1, OXSR1, ELAVL1, CSAG3, ATP5MG, CEBPG, HRCT1, FRMD4B, VDAC2, NUCKS1, SEMA3E, BMPR2, SHMT1, LMNTD1, TMEM140, ARL6IP1, EPHA2, FCRLA, MFN1, GTF2H5, COX7B2, TANC2, AGO3, PROSER1, POLA1, TMEM68, XPNPEP1, UBE2Q2, ZCCHC17, KRT10, MANBAL, PCDH18, SDC4, VWA8, ANXA2, DOCK4, FBRS, PBXIP1, LAYN, NFX1, SLCO3A1, FIGN, PSMA1, VAMP2, KIR2DS5, EEIG2, SFXN2, SLC7A11, CBLB, AADACL3, TWF1, SMPD4, DBI, CORIN, HDIP1, MMADHC, ZNF425, EIF5, INO80D, IL7R, ARHGEF11, CD68, GNB1, IL6ST, EPDR1, MOSPD1, HSPE1, AHCTF1, MSN, METTL15, DDX56, KLHL20, ZFPM2, ABHD16B, ECH1, CALCOCO2, RND3, CSNK2B, CKS2, CNOT1, NDUFAF7, DLD, CYP26B1, KRT18, PRMT6, ZNF804A, FBLN5, LLPH, MYO1B, TAFA2, SSX4, SLC37A3, LRIG3, PGD, NIPAL1, CLPB, ATP6AP2, ELMOD2, SPMIP5, ZNF280D, STIL, KPNA6, DEFB108B, IQGAP3, ICMT, DYNLT1, FAXC, WDR55, SV2A, PTPN9, VCL, NDUFC1, IFT46, AAMDC, RBBP5, EZH2, C19orf53, KCNK2, PHGDH, CNTRL, TMED4, CSRP1, MTFR2, METTL16, TAC1, POGLUT2, ARFIP2, WDR11, TMEM14B, DAGLB, IFNAR2, IFT25, ATP6V1D, ZNF415, RPUSD3, KDM5C, RPS6KA1, LRP8, PFDN4, SLC18B1, ANO6, CERS5, MRPL45, H1-4, MINDY2, MOXD1, ST8SIA1, ATP2A2, ARGFX, PSORS1C1, CARMIL1, LAMTOR2, SAAL1, RPL26L1, MFAP4, PLA2G7, TPO, SNRPG, LPXN, SEMA6A, ATP5ME, CTXN1, INTS4, AP1G1, C18orf21, CCT7, C9orf40, RACGAP1, AFG2A, PAGE2B, CD74, ID2, YAE1, ELOB, TMEM185B, RAD51, HAPLN2, UPP1, NCAPD3, COPZ1, DYNC1H1, SLC4A7, PTTG1IP, ZBTB34, ZNF552, RORB, EIF2S2, SLC35B1, MMP2, TIMM9, DNAJC4, SCRN3, NDUFA3, ATP5IF1, MIGA1, RAP1GDS1, THEM4, LYRM7, AGO2, OGFOD1, EMC4, GRIA4, DRC7, RFC5, B3GAT3, DAG1, GDA, FIGLA, CSPG4, ZNF410, KCNMA1, CCN6, ADAM23, VRTN, IFITM2, MANF, ZSWIM5, WDR1, DCST1, REM2, CCPG1, RAB42, PDE5A, BEX1, CCL2, HOXB9, LRRC59, RALA, PCK2, RBAK, UXS1, EGFL8, PXMP2, BST2, SEC61B, AVPI1, SOD1, PCGF6, SH3PXD2A, LIPN, MRFAP1L1, LARP4B, HHEX, CPNE2, PRM2, TRMT13, SLX4, GOT2, RBM3, ALKBH1, RSAD2, GET1, NRP1, GSN, PARP2, CSNK1G3, OR7C2, ERCC3, SERINC3, RFC3, CST3, SMYD4, TRA2B, SLC51B, LTAP1, CDC23, NDUFAF2, STC1, GAPDH, LYN, SMU1, LSM6, TRHDE, PSEN1, ATXN7L3, SAP18, CPN1, VHL, ADAMTS16, TRIM51, PPP2CA, BBS4, ZDHHC6, PSAT1, DGKA, MT1E, HSPA5, FLT3LG, YTHDC2, ARHGAP1, FAM20A, SF3A3, PSMC4, SLC39A14, RESF1, CORO1A, PTGR1, CD9, E2F7, ANAPC5, TRAK2, VIPAS39, ZNF317, MTRES1, AGPS, KLRG1, ACSS3, HOXA6, COG7, MSR1, PRPF4, C14orf132, CNPY1, PEX1, TXNL4B, SMIM19, OPN1LW, NARS1, ZNF444, CORO1C, NBEAL1, PNPLA8, ZBTB38, TIGAR, CIAO1, CDC26, ADGRE2, SUMF2, PGM3, FYN, SLFN14, MCF2L2, ARHGAP26, HAUS6, HSPB8, SCGB1A1, MLH1, VCP, SLIRP, OTP, TLN1, PNP, ACOT9, MOCS2, COPS9, USP13, GPATCH4, DLX1, C15orf61, SLCO4C1, TBX2, OSBPL9, LONP1, EXOC6, PLEKHH1, TGM2, XRCC2, NUP155, SOX2, PLRG1, IRGC, SNAPC2, CELSR3, SLCO1B1, MIA, ATF5, SLCO4A1, NRN1, RNF5, PHF11, TMX4, SLC35D4, FAF1, KLHL5, DCTN5, ST8SIA4, SCAF4, FCGR2B, RTN4RL2, MARCKS, SRRD, ATP9A, PRPF8, RBMS3, BRD2, NAT1, WWP2, ATXN1, ITPR3, GIMAP5, TSTD2, NYNRIN, FTSJ1, GPSM2, ZNF726, SRP72, DCPS, IVNS1ABP, CDIP1, VLDLR, TMEM18, ATP6V0A1, TUBB2B, CRYZ, SCX, SINHCAF, GINS4, SOHLH2, ATN1, GLA, ICA1, CEP128, LAMB2, MB21D2, OR4N5, AMACR, MSH2, IFRD1, GUCY1A2, SORT1, CEBPD, TMTC2, LYSMD3, EIPR1, PKP2, FBXO16, LAMA4, CLASP2, ABCA10, CD55, CEMIP, TGFB2, SLC44A1, ENY2, S100A7, NREP, NONO, TCAF1, ABCB10, CNTN3, SEPTIN6, MARK2, RHOBTB3, DDT, MCTP1, EXOSC5, MED8, TANK, POLQ, FOXRED1, GGPS1, SUCLG1, GLS, GMNN, LDHA, PLS1, NDUFA11, CCDC167, SMAD4, KIF15, RPN1, GAS2L3, RBBP8, ITPRID2, SOAT1, HIGD2A, TUBB, SLC39A6, CDC25C, EPS15L1, PPIAL4G, NCAM2, LYZ, ANAPC1, DGUOK, GLRX, SMAD5, SPOCK1, FADS1, PDE4B, SGK3, GRB10, TAPT1, THOC7, ENO1, BCAT1, ATP5F1E, ZNF607, UHRF2, ABHD4, IL1RAP, NDUFS6, ROPN1L, PTPRO, SENP1, NUP160, ID3, G6PC3, RIC1, DLX5, PLN, RNF180, OR8B8, MAN2A2, DKK3, CTSZ, NAPSA, SLAIN1, AARS1, GLIPR1, RUNX2, PIGF, ELMO2, PTAR1, NAGK, TGFBI, HUNK, DSCC1, EML5, SLC6A9, PRAME, ZNF749, FAM168A, EDC3, ZNF521, ENTPD5, PSMD7, STMN3, CREG1, COL6A5, SOBP, LAMC1, TSEN15, RBIS, MAPK1, SLC39A10, HECTD4, VSTM2L, IFT122, THOC5, HLA-DMA, CEP97, SAMD9, BTAF1, FIS1, ATP5F1B, C10orf90, TMEM14C, COG4, HPS5, RECQL, CNP, MTHFD1, GTF2H4, FGF7, MICU1, PDE9A, MRM2, DNTTIP1, SP110, NEDD1, USP18, FAM9B, DYNC2I1, EIF1B, NDUFA2, ZC3H6, SKP2, PGAM4, AURKA, SCYL2, HAT1, DMKN, TRIP12, USP24, LOXL3, ZPR1, MTHFD1L, DIAPH3, ZNF8, APBB2, TPSAB1, NEBL, QTRT2, SVIL, ATP6V1F, PSMC2, YAF2, UNC5C, UTP4, EPRS1, PLAC8, PDCD5, SOCS5, H2AZ1, ESPL1, SLC1A4, TWF2, GPI, BRCC3, RPS3A, HERPUD1, MCM5, CCN2, SCRG1, AK2, FANCM, GOLGA2, THBS1, SEC22C, HS6ST3, MYPN, ASB8, FZD2, SIKE1, DAPP1, GNL2, RCN1, REG4, VPS29, TSHZ1, CHRM3, FAM234B, UQCC5, RNF123, MAPRE2, TOB2, PLCG1, POLR3C, TTC39C, MACF1, HEG1, ARL5B, KIF4A, TFAP2A, RPS25, CYB5R2, RBBP4, NPTX2, ADH1A, DSN1, EMD, SSX3, ZC3HAV1, KRCC1, PTPRZ1, HILPDA, ANKMY2, RFWD3, CDK8, KDM4A, APOBEC1, ZNF296, DARS2, HSD17B4, RLN3, FAM217B, CISD1, LRIT2, SLC25A33, TRAPPC3, TSPAN14, MELK, GTPBP2, HLA-DRB5, NPC1, FBXO9, FABP2, CNIH2, ELAPOR1, ERBB3, RHEB, ZCCHC8, ACADL, PRKAR2A, LAPTM5, ERO1A, CBX3, ANK2, VAC14, ALPP, PAGE2, SLC41A1, AKAP12, CPED1, APCDD1, NHERF2, COX7A2L, WLS, SPIN1, LUC7L3, FRYL, NBPF10, TMEM192, PMP22, MIX23, NT5C3A, INPP4B, PTMS, FAM216B, YME1L1, PEMT, CSRP2, TIMM13, MTFR1, ANKRD36C, ECHDC1, ITIH6, MPDU1, HBEGF, FBXW4, BTBD1, FIMP1, ARRDC4, CCNF, HJURP, MGLL, AMTN, MMP1, FN1, TSPAN5, CAP1, LIF, ELOF1, VSNL1, KIF26B, BAIAP2L1, ITGB8, CA5B, FRG2C, F2R, SPAG5, CIAPIN1, BMP2K, LY6G6D, FAM86B1, PRIM1, NDUFS5, ORC1, PSME3, IVD, RNF41, USP34, LY6G5B, PMP2, NFIB, ITGA5, MTA2, SNRNP200, IGFBP7, CEP135, DNM2, APLP2, PCDHB6, AMN1, CC2D2B, CETN3, NFYC, TRNT1, MSH5, SMG1, MT1H, HGF, TMEM254, STK32B, CHAF1B, RAB34, TMC7, CALB2, TRPV4, RPL7A, SERPINI1, GPA33, FBXO22, FHOD1, ABCC1, H2AC20, EXOSC3, SELENOH, AXL, KIF11, HDHD2, GDAP2, CDCA5, OR4C3, IDH1, DDB2, EXOSC9, PLEKHH2, PPIA, DPP9, ZNF358, MARS2, RFT1, RPL29, IGHMBP2, TUBG1, XRCC4, KEL, FBXW10B, PA2G4, OR4D11, DDIT4, LRRC1, EDA2R, EDN3, DTL, KYNU, BBS1, SPATA17, RIPK2, SLC22A15, DNAJC19, VAV2, TSPAN11, BMS1, ANKFN1, NQO1, SLITRK6, MT-ND6, FXYD2, ZNF486, DUOXA1, ACTN1, TNNC2, NDRG3, SLC9A7, ACSL1, COPG1, EVI2B, MAN2A1, PLEKHD1, CHST11, METTL17, NMS, YIF1B, CISH, PLEKHS1, PRUNE2, SYS1, COPS7A, DYNLRB1, MXD4, SULT1A2, SNTB2, ITPRIP, SVBP, VPS33B, SYCN, TSLIG1, SRGAP2, COX17, SCML1, DOCK5, PM20D2, CKS1B, UCHL5, M6PR, IPO9, MAGEH1, MRPS33, TIMMDC1, ARHGEF28, MEGF8, TPD52L3, SPANXN3, MED13L, VMP1, CCNI, NCR3LG1, YWHAQ, G3BP1, COLEC12, SOD3, CUTA, GCC1, MKRN1, H1-5, NDUFB10, CYP51A1, FANCI, NR4A1, DYNLL1, SLC11A2, C1GALT1, CMTM7, SESTD1, ZNF37A, RUMY2, CDKN1A, PARP6, SLC38A1, CDT1, ZSCAN31, LIAT1, DHDDS, BAG2, MASTL, NUDT11, QPCT, KNSTRN, SEC13, ELP5, TSPAN12, TUFM, APOD, ATP1B3, CNIH3, GPR20, WASHC3, LMO7, RAC1, WFDC1, ZNF560, YES1, SCCPDH, CCND1, RYBP, POPDC1, TPD52L2, RASA1, SERPINB8, CTHRC1, C22orf15, ITGA11, CFAP418, ACBD3, MOGAT3, ST3GAL4, TMEM267, TAGLN3, RNF169, GATA3, ITPRIPL1, POGK, ENO2, TXNDC17, STARD9, CCDC102B, CACNA2D1, RXYLT1, RALGPS2, TRIL, SESN3, PTCH2, ARHGAP18, EIF2B2, DDIT3, C5AR1, NUP107, DKK1, NCAPD2, PRCC, PSMD5, ARPP19, CENATAC, CHCHD7, LSG1, PLK4, ARHGAP32, PTPRF, LAGE3, PARP1, ANKRD1, HCRT, ROPN1B, ANKRD22, PRPS2, SRD5A2, ERAL1, GRK5, POP1, REXO2, NTS, RHBDD2, SLC3A2, SELENOW, MTRR, RNASEK, PPA2, ECT2, TRIM38, PPM1M, IFI6, TRAPPC6A, SHTN1, CDCA4, SHMT2, DAB2, VPS52, SLC22A31, CES1, RPS7, NSA2, KIAA1191, IFT22, DNTTIP2, ADI1, RPA1, SLC7A1, UBASH3B, NEGR1, DIAPH1, DFFA, LRRC8D, RHOC, TMEM223, BFSP1, MTAP, MBOAT1, TNFRSF10B, RFFL
